Paper: PMC11831781
Source: Rummagene, which extracts columns of genes from supplementary tables. Genes are given as human symbols even where the study used another organism, and not in the table's order.

Column: 12872_2025_4571_MOESM1_ESM.docx-1-Gene_human
Genes (8): ESM1 FN1 GAPDH PTGS2 RASD1 SEMA3C SERPINE1 TPM1

Column: 12872_2025_4571_MOESM1_ESM.docx-2-Unnamed_0
Genes (14): CDH5 ESM1 FBLN5 FN1 ITGAV MYL9 PECAM1 PTGS2 RASD1 SEMA3C SERPINE1 TAGLN TPM1 VCAM1

Column: 12872_2025_4571_MOESM1_ESM.docx-3-Genes
Genes (7): ESM1 FN1 PTGS2 RASD1 SEMA3C SERPINE1 TPM1
